Paper: PMC5738597
Gene lists read by software from the paper's tables and supplementary files (Rummagene). Names were converted to human gene symbols, whatever the organism studied; row order is not kept.

Column: annrheumdis-2016-210788supp012.xlsx-TableS1b-symbol
Genes (1051): ABL2, ACAN, ACE2, ACP1, ACP5, ACVR1B, ACVRL1, ACY1, ADAM12, ADAM9, ADAMTS1, ADAMTS13, ADAMTS15, ADAMTS4, ADAMTS5, ADCYAP1, ADGRE2, ADGRG5, ADIPOQ, ADSL, AFM, AGER, AGR2, AGRP, AGT, AHSG, AIF1, AIMP1, AIP, AK1, AKR1A1, AKR7A2, ALB, ALCAM, ALPL, AMH, AMHR2, AMN, ANG, ANGPT1, ANGPT2, ANGPT4, ANGPTL3, ANGPTL4, ANP32B, ANXA1, ANXA2, ANXA6, APCS, APOA1, APOB, APOD, APOE, APP, AREG, ARG1, ARID3A, ARSA, ARSB, ARTN, ASAH2, ATP5F1B, AURKA, AURKB, AZU1, B2M, BCAM, BCAN, BCAR3, BCL2, BCL2A1, BCL2L1, BDNF, BGN, BIRC3, BIRC5, BIRC7, BMP1, BMP10, BMP6, BMP7, BMPER, BMPR1A, BMPR2, BMX, BOC, BPI, BRF1, BSG, BTK, C1QA, C1QBP, C1R, C1S, C2, C3, C4A, C5, C6, C7, C8A, C9, CA1, CA10, CA13, CA3, CA4, CA6, CA7, CA9, CADM1, CADM3, CALR, CAMK1, CAMK1D, CAMK2A, CAMK2B, CAMK2D, CAMKK1, CAPG, CAPN1, CASP10, CASP2, CASP3, CAST, CAT, CBX5, CCDC80, CCL1, CCL11, CCL13, CCL14, CCL15, CCL16, CCL17, CCL18, CCL19, CCL2, CCL20, CCL21, CCL22, CCL23, CCL24, CCL25, CCL27, CCL28, CCL3, CCL3L1, CCL4L1, CCL5, CCL7, CCL8, CCN2, CCN4, CCNB1, CD163, CD200, CD200R1, CD207, CD209, CD22, CD226, CD27, CD274, CD300C, CD33, CD36, CD4, CD40LG, CD48, CD55, CD5L, CD70, CD80, CD84, CD86, CDC42BPB, CDH12, CDH15, CDH2, CDH3, CDH5, CDH6, CDK2, CDK5, CDK8, CDKN1B, CDNF, CDON, CFB, CFC1, CFD, CFH, CFHR5, CFI, CFL1, CGA, CHEK1, CHEK2, CHIT1, CHL1, CHRDL1, CHST15, CHST2, CHST6, CKAP2, CKB, CKM, CLEC11A, CLEC1B, CLEC4M, CLEC7A, CLIC1, CLU, CMA1, CMPK1, CNDP1, CNDP2, CNTF, CNTFR, CNTN1, CNTN2, CNTN4, CNTN5, COL18A1, COL23A1, COL8A1, COLEC11, COLEC12, COMMD7, COTL1, CPB2, CPE, CPNE1, CRIPTO, CRISP3, CRK, CRLF1, CRLF2, CRP, CRTAM, CSF1, CSF1R, CSF2, CSF3, CSF3R, CSK, CSN1S1, CSNK2A1, CSNK2A2, CST1, CST2, CST3, CST4, CST5, CST6, CST7, CTF1, CTLA4, CTSA, CTSB, CTSC, CTSD, CTSE, CTSG, CTSH, CTSS, CTSV, CTSZ, CX3CL1, CXCL1, CXCL10, CXCL11, CXCL12, CXCL13, CXCL16, CXCL3, CXCL5, CXCL6, CXCL8, CYCS, CYP3A4, DAPK2, DBNL, DCN, DCTN2, DCTPP1, DDC, DDR1, DDR2, DDX19B, DHH, DIABLO, DKK1, DKK3, DKK4, DKKL1, DLL1, DLL4, DMP1, DNAJB1, DNAJC19, DPP7, DPT, DSC3, DSG1, DSG2, DUSP3, DYNLL1, DYNLRB1, DYRK3, ECM1, EDA, EDA2R, EDAR, EEF1B2, EFNA4, EFNA5, EFNB3, EGFR, EHMT2, EIF4A3, EIF4EBP2, EIF4G2, EIF5, EIF5A, ELANE, ENPP7, ENTPD1, ENTPD3, ENTPD5, EPB41, EPHA1, EPHA10, EPHA2, EPHA3, EPHA5, EPHB2, EPHB4, EPHB6, EPO, EPOR, EPS15L1, ERAP1, ERBB2, ERBB3, ERBB4, EREG, ERP29, ESAM, ESD, ESM1, ETHE1, F10, F11, F2, F3, F5, F7, F9, FABP3, FABP5, FAM107A, FAM107B, FAP, FASLG, FCAR, FCER2, FCGR1A, FCGR2A, FCGR3B, FCN1, FCN2, FCN3, FCRL3, FER, FETUB, FGA, FGF1, FGF10, FGF12, FGF16, FGF17, FGF18, FGF19, FGF2, FGF20, FGF23, FGF4, FGF5, FGF6, FGF7, FGF8, FGF9, FGFR1, FGFR2, FGFR3, FGFR4, FGG, FGR, FLRT1, FLT3, FLT3LG, FLT4, FN1, FOLH1, FRZB, FST, FSTL3, FTH1, FUT3, FUT5, FYN, GAPDH, GAS1, GCG, GCKR, GDF11, GDF2, GDF5, GDF9, GDI2, GFAP, GFRA1, GFRA2, GFRA3, GHR, GNLY, GNS, GOT1, GP1BA, GP6, GPC2, GPC3, GPC5, GPI, GPNMB, GPRASP2, GPT, GRAP2, GREM1, GRK2, GRN, GSK3A, GSN, GSTA3, GSTP1, GZMA, GZMB, GZMH, H1-2, HAMP, HAPLN1, HAT1, HAVCR2, HBA1, HCK, HDAC8, HDGFL2, HGF, HGFAC, HIBADH, HINT1, HIPK3, HJV, HMGB1, HMGCR, HMOX2, HNRNPA2B1, HNRNPAB, HNRNPK, HPGD, HPX, HRG, HSD17B1, HSD17B10, HSP90AA1, HSPA1A, HSPA8, HSPD1, HTRA2, IBSP, ICAM1, ICAM2, ICAM3, ICAM5, ICOS, ICOSLG, IDE, IDS, IDUA, IFNA2, IFNGR1, IFNL1, IFNL2, IGF1, IGF1R, IGF2R, IGFBP1, IGFBP2, IGFBP3, IGFBP4, IGFBP5, IGFBP6, IGFBP7, IL10, IL10RB, IL11, IL11RA, IL12A, IL12B, IL12RB1, IL12RB2, IL13, IL13RA1, IL15RA, IL16, IL17A, IL17B, IL17D, IL17F, IL17RA, IL17RB, IL17RC, IL17RD, IL18BP, IL18R1, IL18RAP, IL19, IL1A, IL1B, IL1R1, IL1RAP, IL1RAPL2, IL2, IL20, IL20RA, IL22, IL22RA1, IL22RA2, IL23R, IL24, IL25, IL27, IL27RA, IL2RA, IL2RG, IL3, IL33R, IL34, IL36R, IL37, IL3RA, IL4, IL4R, IL5, IL5RA, IL6, IL6R, IL6ST, IL7, IL7R, IMPDH1, IMPDH2, ING1, INHBA, INS, INSR, ITGA1, ITGA2B, ITGAV, ITIH4, JAG1, JAG2, JAM2, JAM3, JAML, KAT6A, KDR, KIF23, KIR2DL4, KIR3DL2, KIR3DS1, KIRREL3, KIT, KLK11, KLK12, KLK13, KLK14, KLK3, KLK4, KLK5, KLK6, KLK7, KLK8, KLKB1, KLRF1, KLRK1, KNG1, KPNA2, KPNB1, KRAS, KREMEN2, KRT18, KYNU, L1CAM, LAG3, LAMA1, LAYN, LBP, LCK, LCMT1, LCN2, LCORL, LDHB, LEP, LEPR, LGALS2, LGALS3, LGALS4, LGALS8, LGMN, LIFR, LILRB1, LILRB2, LIN7B, LMNB1, LPO, LRIG3, LRP8, LRPAP1, LRRTM1, LRRTM3, LSAMP, LTA, LTA4H, LTBR, LTF, LY86, LY9, LYN, LYVE1, LYZ, MAP2K1, MAP2K2, MAP3K7, MAPK1, MAPK11, MAPK12, MAPK13, MAPK14, MAPK3, MAPK8, MAPK9, MAPKAPK2, MAPKAPK3, MAPKAPK5, MAPT, MASP1, MATK, MATN2, MATN3, MB, MBD4, MBL2, MDH1, MDK, MDM2, MEPE, MET, METAP1, METAP2, MFGE8, MFRP, MIA, MICA, MICB, MIF, MMEL1, MMP1, MMP10, MMP12, MMP13, MMP14, MMP16, MMP17, MMP2, MMP3, MMP7, MMP8, MMP9, MPL, MPO, MRC1, MRC2, MSLN, MSN, MSR1, MST1, MST1R, NAAA, NACA, NAGK, NAMPT, NANOG, NAPA, NBL1, NCAM1, NCK1, NCR1, NCR2, NCR3, NGF, NID1, NID2, NLGN4X, NME1, NME2, NMT1, NOG, NOTCH1, NOTCH2, NOTCH3, NPPB, NR1D1, NR3C1, NRCAM, NRG1, NRP1, NRXN1, NRXN3, NSFL1C, NTF3, NTF4, NTN4, NTRK1, NTRK2, NTRK3, NUDCD3, NXPH1, OCIAD1, OLFM4, OLR1, OMD, OPCML, OSM, P4HB, PA2G4, PAFAH1B2, PAK3, PAK5, PAPPA, PARK7, PCNA, PCSK7, PDCD1LG2, PDE11A, PDE2A, PDE3A, PDE4D, PDE5A, PDE7A, PDE9A, PDGFA, PDGFB, PDGFC, PDGFRB, PDIA3, PDK1, PDPK1, PDXP, PEBP1, PECAM1, PES1, PF4, PFDN5, PGAM1, PGD, PGF, PGK1, PGLYRP1, PI3, PIGR, PIK3CA, PIK3CG, PIM1, PKM, PLA2G10, PLA2G1B, PLA2G2A, PLA2G2E, PLA2G5, PLA2G7, PLAT, PLAU, PLAUR, PLCG1, PLG, PLK1, PLXNC1, POMC, PON1, POR, POSTN, PPA1, PPBP, PPIA, PPIB, PPID, PPIE, PPIF, PPP3CA, PPP3R1, PPY, PRDX1, PRDX5, PRDX6, PRKAA1, PRKAA2, PRKACA, PRKCA, PRKCB, PRKCD, PRKCG, PRKCI, PRKCQ, PRKCZ, PRL, PRLR, PROC, PROK1, PROS1, PRSS1, PRSS2, PRSS22, PRSS27, PRSS3, PRTN3, PSMA1, PSMA2, PSMA6, PSMD7, PSME1, PSME3, PSPN, PTEN, PTGS2, PTH, PTHLH, PTK2, PTK6, PTN, PTPN1, PTPN11, PTPN2, PTPN6, PYY, RAD51, RAN, RARRES2, RASA1, RB1, RBM39, RBP4, RELT, REN, RET, RETN, RGMA, RGMB, ROBO2, ROBO3, ROR1, RPS27A, RPS3, RPS6KA3, RPS6KA5, RPS7, RPSA, RSPO2, RTN4, RTN4R, S100A9, SAA1, SBDS, SCARB2, SCARF1, SCARF2, SCGB2A1, SCT, SELE, SELL, SELP, SEMA3A, SEMA3E, SEMA6A, SERPINA1, SERPINA3, SERPINA4, SERPINA5, SERPINA6, SERPINA7, SERPIND1, SERPINE1, SERPINE2, SERPINF2, SERPING1, SET, SEZ6L2, SFN, SFRP1, SFTPD, SGTA, SH2D1A, SHBG, SHC1, SHH, SIGLEC1, SIGLEC14, SIGLEC6, SIGLEC7, SIGLEC9, SIRT2, SKP1, SLAMF6, SLAMF7, SLC25A18, SLITRK5, SLPI, SMPDL3A, SNRPF, SNX4, SOD1, SOD2, SORCS2, SPARC, SPARCL1, SPHK1, SPHK2, SPINT1, SPINT2, SPOCK1, SPOCK2, SPON1, SPTAN1, SRC, SSRP1, STAB2, STC1, STIP1, STK16, STK17B, STX1A, SYNCRIP, TACSTD2, TBK1, TBP, TEC, TEK, TF, TFF3, TFPI, TG, TGFB1, TGFB2, TGFB3, TGFBI, TGFBR2, TGFBR3, TGM3, THBS1, THBS2, TIE1, TIMP1, TIMP2, TIMP3, TK1, TKT, TLR2, TLR4, TMPRSS15, TNC, TNF, TNFAIP6, TNFRSF10A, TNFRSF10D, TNFRSF11A, TNFRSF11B, TNFRSF12A, TNFRSF13B, TNFRSF13C, TNFRSF14, TNFRSF17, TNFRSF18, TNFRSF19, TNFRSF1A, TNFRSF1B, TNFRSF21, TNFRSF25, TNFRSF4, TNFRSF6B, TNFRSF8, TNFRSF9, TNFSF11, TNFSF12, TNFSF13B, TNFSF14, TNFSF15, TNFSF18, TNFSF4, TNFSF8, TNFSF9, TOP1, TPI1, TPM1, TPM2, TPO, TPSB2, TPSG1, TPT1, TSLP, TXNDC12, TYK2, TYMS, TYRO3, UBE2I, UBE2L3, UBE2N, UCHL1, UFC1, UFM1, ULBP1, ULBP2, ULBP3, UNC5C, UNC5D, VCAM1, VEGFA, VEGFC, VIP, VTA1, VWF, WFIKKN2, WIF1, WNT7A, XCL1, XPNPEP1, XRCC6, YES1, YWHAB, ZAP70

Column: annrheumdis-2016-210788supp016.xlsx-TableS5-symbol
Genes (23): B3GALT4, CLEC10A, CLEC4C, CUTA, ERBB4, GLS, GTF2I, HERC5, HLA-DPB1, HLA-DQA1, HLA-DRA, HLA-DRB5, IFI6, IFIT1, MX1, PRDM1, STAT4, TAPBP, TNFAIP3, TNFRSF21, ZNF208, ZNF257, ZNF430

Column: annrheumdis-2016-210788supp013.xlsx-TableS2-symbol
Genes (235): ACSL1, ADARB1, ADGRG3, ADM, AFF3, AKR1A1, ALDH6A1, ALOX15, ALPK1, AP4S1, AQP9, ARHGAP26, ARL4C, ATP1B3, ATP6V0B, ATP8B2, BASP1, BCL11A, BCL11B, BCL6, BEND4, BEST1, BLNK, BMX, BNC2, CCR6, CD180, CD19, CD22, CD247, CD6, CD72, CD79A, CD79B, CD8A, CEACAM3, CEBPD, CEP19, CHIC2, CLC, CLIC3, CR1, CSF2RB, CSF3R, CTBS, CXCR1, CXCR2, CXCR5, CYB561A3, CYSTM1, DDX18, DENND3, DENND5A, DGAT2, DIP2B, DOCK9, DPP4, DUSP1, EBF1, EEIG1, ELP1, EPHB1, EXOSC2, FBL, FBXO21, FCAR, FCGR2A, FCGR2C, FCRL2, FCRLA, FLT3LG, FPR1, FPR2, FRAT1, FRAT2, GAB2, GATAD1, GCA, GK, GLT1D1, GNAS, GNLY, GRK3, HECW2, HS3ST1, HSPA6, IFITM2, IFNAR1, IFNGR2, IGH, IGK, IGLL5, IL10RB, IL11RA, IL1B, IL1R2, IL2RB, IRAG1, ITPRIP, JCHAIN, KCNJ15, KCNJ2, KIAA0232, KIF13A, KLF4, LCK, LGALS1, LILRA6, LIMK2, LIN7A, LRG1, LTB4R, MAP2K4, MAPK14, MBOAT2, MEGF9, MME, MNDA, MOSPD2, MRI1, MRPS15, MS4A1, MSI2, MSL1, MSRB1, MTA1, MTMR11, MXD1, MYO9A, MZB1, NAMPT, NCALD, NCAM1, NCF4, NFIL3, NIBAN3, NIPAL3, NKTR, NOL9, NOLC1, NRBF2, NUMB, OLIG1, OLIG2, P2RX5, P2RY13, PATJ, PAWR, PAX5, PCDH9, PEA15, PELI2, PFKFB4, PGS1, PHF21A, PHPT1, PICALM, PIK3C2B, PKIG, PLAUR, PLEKHG1, PLPP5, PLXNC1, PMEPA1, PNOC, POFUT4, PPP1R3B, PPP4R1, PRSS33, PSEN1, PTEN, PTGDR, QPCT, RAB30, RAF1, RBM47, REM2, RGS2, RGS3, RNF149, S100A10, SDAD1, SDCBP, SEL1L3, SFPQ, SFXN1, SH2D1B, SIGLEC8, SLC22A4, SLC38A1, SLC6A6, SLC7A6, SLC9A7, SMAD7, SNRPN, SNX22, SPIB, SPON2, ST6GAL1, ST6GALNAC2, STEAP4, STMN3, STRBP, STX3, SWAP70, TCF4, TCL1A, TET2, TFDP2, TGFA, TLR1, TLR4, TLR8, TMCC3, TMEM154, TNFRSF10C, TOP6BL, TPD52L2, TRIB1, TSEN34, TXNDC5, UBAP2, UBXN2B, USP32, VMP1, VPS45, WDFY3, WWP1, ZBTB4, ZBTB7A, ZDHHC18, ZNF395, ZNF438, ZNF609, ZNF91
